Paper: PMC9368955
Source: Rummagene, which extracts columns of genes from supplementary tables. Genes are given as human symbols even where the study used another organism, and not in the table's order.

Column: ijms-23-08698.nxml--Unnamed_0
Caption: literature. Most notably, the involvement of class III GLUTs in those disorders, highlighted in **Table 3**  Summary of diseases and GLUTs in this reviewGLUT1GLUT2GLUT3GLUT4GLUT5GLUT6GLUT8GLUT10GLUT12
Genes (7): SLC2A2, SLC2A12, SLC2A6, SLC2A1, SLC2A3, SLC2A5, SLC2A4
